Paper: PMC12619832
Source: Rummagene, which extracts columns of genes from supplementary tables. Genes are given as human symbols even where the study used another organism, and not in the table's order.

Column: 277_2025_Article_6687.nxml-Table_1-Breakpointa
Genes (5): AHI1, TBC1D10B, CEBPG, CDKN2A, CEBPB
